Paper: PMC9403608
Source: Rummagene, which extracts columns of genes from supplementary tables. Genes are given as human symbols even where the study used another organism, and not in the table's order.

Column: fgene-13-836593.nxml--Bottleneck
Caption: ranking of the top 15 core genes selected by each algorithm is shown in **Table 2**  The Top 15 Hub Genes Rank in cytoHubbaACTA2IL6CDH5THBS1TAGLNBGNCTGFCOL4A1NOTCH3ITGA8ITGA9ACTN1CXCL1FLNAMYL9
Genes (8): COXFA4, FHL1, IGFBP5, MYL6, NID1, NOTCH3, RGS5, UBA52

Column: fgene-13-836593.nxml--Degree
Caption: ranking of the top 15 core genes selected by each algorithm is shown in **Table 2**  The Top 15 Hub Genes Rank in cytoHubbaACTA2IL6CDH5THBS1TAGLNBGNCTGFCOL4A1NOTCH3ITGA8ITGA9ACTN1CXCL1FLNAMYL9
Genes (7): ACTN1, CNN1, COL6A3, FLNA, ITGA9, MYL9, TAGLN

Column: fgene-13-836593.nxml--EPC
Caption: ranking of the top 15 core genes selected by each algorithm is shown in **Table 2**  The Top 15 Hub Genes Rank in cytoHubbaACTA2IL6CDH5THBS1TAGLNBGNCTGFCOL4A1NOTCH3ITGA8ITGA9ACTN1CXCL1FLNAMYL9
Genes (8): ACTN1, CNN1, COL4A1, COL6A3, FLNA, ITGA9, MYL9, TAGLN

Column: fgene-13-836593.nxml--Closeness
Caption: ranking of the top 15 core genes selected by each algorithm is shown in **Table 2**  The Top 15 Hub Genes Rank in cytoHubbaACTA2IL6CDH5THBS1TAGLNBGNCTGFCOL4A1NOTCH3ITGA8ITGA9ACTN1CXCL1FLNAMYL9
Genes (8): ACTN1, COL4A1, CXCL1, FLNA, ITGA9, MYL9, NOTCH3, TAGLN
